Paper: PMC12501013
Gene lists read by software from the paper's tables and supplementary files (Rummagene). Names were converted to human gene symbols, whatever the organism studied; row order is not kept.

Column: 41398_2025_3561_MOESM3_ESM.xls-Table_S2-Unnamed_8
Genes (31): CTNNA2 SORCS2 SYNDIG1 HIF3A BTBD3 MKNK2 ZNF442 IZUMO2 MAST3 SLC17A8 RPL37 ALS2CL GABRG2 KCNQ1 VAMP8 CCDC68 GALNT9 CPXM2 MTRF1L MDGA1 SH3PXD2A ZIC1 ZNF135 ADGRA1 FAIM HOXA7 SHANK2 PRKCZ HTR2A TMEM259 TNNT1

Column: 41398_2025_3561_MOESM4_ESM.xls-Table_S3-Unnamed_8
Genes (111): TGFBR3 RFTN2 TRIB1 LAX1 LTBP1 EHD1 WDFY4 CFH SF1 FCHO1 OSBPL5 IRF5 SYTL2 CYTH2 TRIM2 CHN2 TESC ARSA MBD6 TMEM259 G6PC3 PLXNB2 GRAMD1A HGF SEMA4A MIB2 ACAD8 CYB561A3 TNFSF13 PNMT GRB7 RAB32 CNFN MAD1L1 OS9 AGTRAP PTPDC1 RPTOR ABCC1 ZMAT4 XXYLT1 STK32C NSD2 DNAJB1 CACNA2D4 CD151 MSRA RAB33B CBX5 PRICKLE2 NBL1 UBB HSBP1L1 MRTFB KCNQ1 DDC MEOX1 RPS21 IL32 ASAP3 H4C1 SMAD9 IL17RE ANKFY1 P2RY2 RABGAP1L PIGV ZNF502 VANGL2 YWHAG TREM2 CFD SLC35B2 MARVELD2 PRR5 NCAN JARID2 PCDHGA12 PFKP RANBP3 UBAC1 APH1B SNX27 CPT1A BORCS6 CARS2 ZFP36 TYROBP ZNF227 TBC1D16 FGD4 SLC5A11 MAP10 PCDHGC4 IRF4 PLEKHG2 BANP TRMT9B ARHGEF17 FABP7 AZU1 INPP5A PCBP3 GRHL2 FZR1 SALL2 ERI3 ALOXE3 CTSG TAMALIN IKZF4

Column: 41398_2025_3561_MOESM5_ESM.xls-Table_S4-Unnamed_8
Genes (76): TTC1 TAP2 CWC22 PKNOX2 CSPP1 ADAP1 BSG CLYBL PKN1 LRRC27 MEIS1 COL4A1 CTR9 ITFG2 TBC1D16 LMX1B KCNC1 CHLSN ELL2 TCF7 PLA2G6 TNRC18 RPL30 DEPDC1 HLF ADORA2B FARSA STBD1 HAND2 ANAPC7 SGO1 PREX2 RACK1 CHN2 MAN2A1 HOXB4 ZBTB14 NAA38 PRC1 PPRC1 TP53AIP1 IL17RD GPC6 NFXL1 AHCTF1 PARS2 ABCB8 HRNR IRF6 MPIG6B FGFR1 WIPF1 FXYD3 SLC43A2 TRIB1 LIF LRPAP1 ZNF691 RNF152 ZNF780A COPS4 GPR4 PHGDH CFL1 PLEKHF2 DYNC2H1 SIVA1 WFDC1 VOPP1 SPTSSB SLC28A3 ILF2 FOXP4 C5orf34 VAMP4 ADAMTS3

Column: 41398_2025_3561_MOESM6_ESM.xls-Table_S5-Unnamed_8
Genes (127): HOXB4 ITFG2 IHH ANKRD27 WDR47 JUN FAM91A1 DLGAP4 FANCE ZDHHC18 GALNTL6 TPRA1 SLC25A28 CTSZ CD151 IRF2 GRIK5 FAM110C ZNF691 TREM2 HOXA9 UBB BOD1 RABGAP1L IKZF4 PRRC2A BIN1 ECRG4 ACADL CHN2 ARID2 SLC7A8 MATN1 INPP5A SLC48A1 MIGA2 ZNF502 HLA-E CNTFR KDM1A TWSG1 FGR ALDH1A3 ARRDC1 PNMT NAA11 TCAF1 ITGAX CSTA RASSF8 CNKSR3 DEPDC1 RDH10 HPCAL1 ZNF488 EGR3 HYAL2 OSBPL5 FMNL3 CFL1 TMEM123 SPPL2A SIGLEC15 LIF AVIL KIAA0513 ATP1A1 FGD4 JARID2 TP73 LAD1 KLF10 PPRC1 MYL9 IL17RE PTPRN2 TIMP2 OS9 CTSG KCNQ1 ADCY9 WDR73 ZNF177 CLNK PLAAT3 OXER1 SLC7A5 CORO1A RAB42 TBXA2R ABHD11 RNH1 TRAF2 EVA1B AKAP10 TREML2 NFIX KLF13 ZCCHC14 SYT8 CASC3 CBX5 UTRN SYNGAP1 GRAMD1A ADAP1 AMPH PDE1B SOX21 SOAT1 TMEM52 NHSL1 IGF1R MAP10 XXYLT1 PUS1 RNF19A WDFY4 SH3GLB2 FAM216B KIZ NSD2 DHX58 RHOH AHNAK CNTN1 SYTL2

Column: 41398_2025_3561_MOESM9_ESM.xls-Table_S8-Unnamed_4
Genes (1711): MTHFSD LRRC43 TM9SF1 N4BP2 IHO1 ZIC2 WDR74 ZNF671 BANP NHSL1 RASSF7 USP24 PSMB9 GRIK5 GDF11 B3GAT1 NFYA LSR CSKMT IL12RB1 ZNF302 IGF1R PAFAH1B1 NUP50 KIF1B RAB1B IFT80 RDH5 YJEFN3 MDH2 MAB21L3 HNRNPR CYB5D1 MSRB1 PKIB PPP6R1 CRYGN STX10 SLAMF6 KLRC4 ERCC3 KAT6A ZFP3 HLA-DOA NME9 INKA1 PPP1R18 CLEC7A ARID3A UXS1 ZNF502 SRCAP PCDHGA12 ZNF852 KLHL36 RAB5B MYEOV SERPINF1 CFAP74 OARD1 NCAPG2 EXOSC7 COQ10A FBXW8 PIDD1 TREML4 NEK2 ZNF146 RPS8 DHX16 HOXA3 WDR86 ZNF792 PRSS21 BAZ2B RPUSD3 GRAMD1A HNRNPUL2 DHDH DYNC2H1 CRELD2 METTL2B MRPL34 S100A5 CD22 MEX3A KLRG1 TSLIG3A FIBP EFNA2 CD248 ABCB6 ZNF181 INCA1 CEP20 CEACAM5 ARHGDIG TEX46 NFIB PRC1 CD68 CLEC12A RETREG2 TGDS IFI30 KCNC3 DCTN2 SRP72 DENND6A METTL13 CENPH TACSTD2 BLOC1S1 R3HDM2 DPH2 TRAP1 IRF9 SAMD1 ZNF490 B3GALT6 ZNF628 DGKA DAP3 ZNF623 SDHAF2 ARAP1 ZNF35 TRMT112 UPF3A EIF2S3B PCDHGA9 PPAT ATF5 MRPL52 PCDHGA5 RPL7 CDC5L CDC16 METTL1 TMEM42 PODXL2 ARL2 ATP1A3 FGD4 R3HDM4 TINF2 MADCAM1 TXNRD1 NAXE DTX3L ABCB5 CCHCR1 ZNF232 MAP1S DCUN1D5 ROM1 NGDN PAQR4 ARHGEF2 POLE OR2C1 LIN54 KIAA2013 ABCC6 BSND BATF2 TMEM115 MICOS10 C16orf89 SMYD4 PAQR6 BCL7B STXBP6 AKR7L ZC2HC1B ANXA2R AZIN1 YWHAG CSTA HYKK TNFRSF8 DMC1 CTTNBP2 PKD1 WDR18 RAB3IP CSNK1G2 FBXO6 GIPC3 SLC67A1 SF3B2 SCYL1 UBN1 QRICH1 ESYT3 SETD1A TBC1D17 PHKG2 FNDC10 MIDN ANKRD45 OTUD7A SKAP2 CXCL16 DEAF1 AZU1 STRN4 ANKLE1 BIRC3 OXER1 MUC21 TTC9C TACC3 IKZF1 PIGL RER1 ST3GAL6 ZNF84 NDE1 CPSF7 HOMEZ HMGN2 CEACAM6 ITGAD DCT HFE ZFPL1 KCNQ1 TIMM13 TPGS1 SAC3D1 TULP3 RHOA MKKS MLH3 SLC25A42 NAPSA CDK2 DNAJA3 C1orf159 ZNF605 SLC27A3 ASAP3 SPATS2 DVL1 PRSS53 ABCF2 DTX2 NFYB RTL6 PLCH2 TIMM50 RNF123 TAF12 PRIMPOL UBA7 TTC4 KIR2DL4 NCBP3 CPT1B PCNX2 SLC7A7 FXYD5 ERG28 THAP8 VARS1 KCNH2 MTA2 GIMAP1 BTN2A2 GUCY2D MRPL49 AGTRAP MRPS18C TMEM176A YARS2 KRT80 MSRA RNH1 PZP GIMAP7 KHNYN PNPLA2 SKIC8 PLA2G2D COX6B2 SLC15A2 ERVK3-1 KDELR1 KAT8 CTDSP2 ZNF565 BANF1 E4F1 PNKP GANAB MDC1 TRNAU1AP EIF4EBP1 CDC7 GPR15 PRSS22 DDX43 HAUS4 IFT38 IMPDH2 GFER ZNF219 TMEM106C BRK1 MPDU1 TTLL10 PSMD6 UBE4B ZNF174 HAUS3 SLC29A1 ZDHHC7 TCF3 CCDC125 ITGAX ALPK3 ZNF496 UNC5CL IRAK2 PPP1R2 MGAT1 ASRGL1 CIBAR2 GDPD3 APOA1 ACSL1 CLDN19 PRR23C FCHO1 MAP10 CCRL2 VPS72 CHRNA9 ITFG2 NCKAP5L NDRG2 MROH7 SEPTIN14 MPL SRRM2 DNAH2 TNFRSF10B SFN KPNA1 SSR2 MAST3 CD6 MRPS22 RNF40 S100A11 FAM110C POLA2 CLSTN1 HDDC3 CSNK1E CSAD ITGA6 ST3GAL5 RDH13 SKI SLC25A33 PICALM SUPT5H SCNN1D ZNF843 SCGB2B2 UBIAD1 CNN2 TRAPPC1 ANO8 NBEAL2 ARHGAP9 NRL LRCH1 PSMD9 SOAT1 PCDHGB2 TUFT1 ZNF267 TRIR FMNL3 CBLN3 ZNF268 WDR83 SELENOH ZNF670 GLB1L2 KDF1 TMEM267 ZNF75A LAMB2 ATG4C ZBTB35 SUOX NEDD8 ATOX1 ZNF195 SLC39A1 TNPO2 CD81 HEMK1 BICDL2 DES S100A2 FEN1 CHRNA10 AVIL PXMP2 NMNAT1 EEF2KMT MEF2D WDR5B ARFGEF1 IFNL1 NCAPD3 GIMAP5 APEH ASB8 ZNF669 TATDN2 RBM6 A2ML1 GATAD2B AHNAK KCNH3 PPP2R5A PEX10 CERS5 UTP25 TMEM88 UBLCP1 KAT5 TMEM147 STAC3 CD302 AKAP10 FTH1 ZSCAN2 DZIP1L SOAT2 HOXA9 AMDHD2 MARF1 ETS1 SIGLEC11 TREM1 USP10 PERP KLRK1 GADD45GIP1 THEMIS2 C19orf18 PRR23A PCBP2 CCR1 ESYT2 PAN2 MOV10L1 LTBP1 EIF5A TMEM176B IL27RA GHRL CRB3 GPR150 CD5 SLC25A45 PSMB8 WHR1 BCL7A CNOT12 DYNC2I1 MAN2B1 IL32 CCT2 CIRBP HSF2 APOD MYH14 CPOX PRR3 SBF2 ZBED4 IDH3A HSDL1 LRP10 CHD3 SHMT2 ATP6V0C TRIM31 PLA2G6 TRMT1 MAPK12 HOXA1 CRISPLD2 PCDHGB6 ZNF844 NLGN2 PSMA5 DAXX IER3 MCM2 UNC45A HSPBAP1 GINS4 PHKB FXYD7 ZNRF3 REC8 B3GAT3 VHL TAPBP MEN1 MRPL48 SUN1 A2M TAF1B PCDHGA6 PAM16 NT5DC3 RNF31 GNLY DIAPH1 HGF C3orf49 WDR6 P2RX1 TRIM26 FLVCR2 ORAI3 MXRA8 SNRPE SP1 CDH24 SBNO2 SIPA1L2 ZNF121 RELL2 ANKS1A STX4 OSBP2 HYCC2 IFI6 WIPF1 PRSS27 SNX32 KGD4 DDX51 LAMTOR2 CPVL MIOX TMEM18 TM7SF2 PACC1 M6PR ADCY4 HSCB NXF1 YEATS4 GAMT ACAP3 BEST1 GOLGA3 CNPY2 BID IL17RC SLC23A3 HSP90AB1 CLDN9 SIK3 BTBD2 RACGAP1 NRM TUT1 PLEKHB1 MSTO1 SAT2 TMEM179B MIX23 HLA-E GRM4 ZNF594 ZXDC LFNG VEGFA PYM1 UBE2S DMRTC2 MICA CIDEB PRPF40B ECRG4 KRT72 PRRT3 ZNF629 HAAO VHLL CREB3L4 NUDT19 MED13L ACVRL1 CELF5 PARP15 WDR33 NTHL1 GLRX INHBE MAN2A1 ATG2A TUBB ESRRA MFN2 MBD6 CLIP1 SLC39A7 NELFA ATP10D GZMH FUS CSPP1 NDUFAF3 AMT TRPV2 RCC1 DDIT3 POLRMT SPACA6 DBR1 CCR5 ZBED5 DNM3 CHRNB1 USP39 SPPL2A ZNF274 ZBTB22 PCDHGA8 DAZAP1 RAB42 PLD3 GATAD2A SLC17A5 ZNF213 KBTBD12 PDCD1 AHSP BTN1A1 ZNF10 ZBED8 ZNF696 MAN2A2 TIMM10 LRRC56 GPANK1 FGR CTSW CATSPER1 CACYBP ATAT1 PCDHGB3 RPAP2 ATP23 SV2B OPA3 LANCL2 ITFG1 RASGRP2 DUSP22 FBXO5 CELSR2 FKBP4 FBXO44 RHOH ZDHHC3 FAN1 HPN PANX2 PSME2 ARHGEF25 PARP9 PIWIL2 PIK3CB XXYLT1 LIMK1 CIMAP1B DNAJB1 EPS8L2 SLC52A1 SLC25A2 ADAMTS3 ZNF683 CEACAM8 IFT43 VPS29 HNRNPA1 RNF141 NFATC4 ZNF791 SFT2D1 SIVA1 DEPDC4 STXBP3 CYTH2 SSRP1 TTC24 RPS16 TMEM9 TP53 PRSS36 MLC1 PCNX3 INTS7 MTMR10 THOC6 VKORC1 ZNF599 NIF3L1 RGL2 IER2 UNC13A GSK3A GPATCH1 KRABD5 PLAAT2 NAA60 TMEM79 SLC35E4 GPAT4 SCAF8 GET3 AKT1S1 PRR14 KLRC4-KLRK1 CLCN6 FBXO2 MRPL22 PYCARD TIGD3 EIF4B NR1H2 SLC9A1 GPN2 RNF212B ZNF317 ADAP1 ARHGAP45 ZBTB4 TRPM7 MRAS HAGHL SMC4 AP3D1 SLC5A2 RETSAT P2RY6 PDCD5 ZNF507 RABGAP1L RPS6KA4 CEP192 ZKSCAN2 USP4 TMEM120A ABCA7 GPR84 DNAJC8 GZMB SCN1B FAM76A MBIP LTB4R PICK1 PRPF8 FRS2 CD2 FOXL2NB MAP1LC3B KRT74 KLF16 MAPKAPK3 FAM168A ARHGEF5 ZNF26 ZNF697 ADIPOR2 DISP3 THYN1 SFRP1 THEM4 SLAMF7 PCDHGA7 SYTL1 RAP1GAP2 IP6K1 LONRF1 XKR7 ZNF687 FFAR2 POU5F1 NAALADL1 MED19 B3GALT4 MYL6 GNL1 PPP1R11 CD63 SEMA4A RASA3 ZNF140 TRIOBP IRF2 METTL3 ZNF263 DTNBP1 SLC25A35 TSPAN4 RAB8B RBM23 SLAIN2 STX5 VPS51 CUTA KIFC1 ARL9 SFT2D3 IRF2BP1 C2orf68 CLEC1A ZFP14 ALG1 MARS2 VARS2 RNASET2 ZCCHC14 KLK10 PITPNM3 FBXO31 NICN1 SCAMP4 POLR2F ATG16L2 AIF1 KLRC2 PTGER4 ZNF775 CD244 KLF1 PPP1R12C KIAA1143 MICALL1 SLC36A1 SEC14L3 GABARAPL1 SLC5A11 CCNK FLYWCH2 SHANK2 PLD2 TREML2 PARP14 ZNF891 CHMP2B SH3YL1 GALT SLC25A22 EID2 PUS1 IFRD2 HAUS5 VPS52 GZMM SDHAF1 CHPF PPP1R8 RNF41 RHOBTB3 MTMR14 NMRAL1 SLC25A23 CCNL2 CTC1 LY6G6F PRKAR1B ZNF114 TREML1 BRICD5 PFDN6 PAICS PA2G4 S100A4 KHDC1 TMPRSS9 TMEM86B FLYWCH1 SMARCD1 C16orf96 AKT2 POLR1H INTS5 COX7A2L MEF2B MYPOP DXO BCL7C POLR2G CLEC1B CCNB1 KAT2B POLD1 FOS ABCB8 CS FAIM KLC2 LSM2 ACAP2 HOXA10 SCARB1 DNASE1L2 PCDHGB4 PCDHGA4 RPGRIP1 TCL1A SCARF1 FGF11 ECI1 SYVN1 GABPB1 DNAAF5 CIMAP2 ZNF668 MAP3K2 SLC49A4 ELOB RNF222 MIB2 TNFRSF1B SETD1B SLC43A1 TOR3A PLEKHG2 CA12 PDS5A DPY19L3 PTAFR RNASEH2A DNAJC15 PLAGL1 GABARAP SNX8 STAT2 NAXD ATP6V1E1 IL17RD ZDHHC21 RIT1 PER1 RNF8 CDK4 ADGRE2 ZDHHC5 NUDT1 SPATA9 SIRT3 PWWP2A ZNF200 KLRC1 CTDNEP1 LIMS2 AXDND1 ZNF211 PAFAH1B2 RNF126 IL17RE ZNF333 RAB2B SPINK2 RAB13 SLC7A9 PIP4K2C DCTPP1 ELANE UQCC3 SLC3A2 FBRS PAK4 MATK SFSWAP MAST1 SPRYD4 SDR39U1 UQCC6 PCDHGA11 REPS1 KDM6B CFAP251 ELP5 SAPCD1 EIF3B OPRM1 TIGD7 SARS2 SIPA1 TALDO1 ZNF286A ZSCAN32 TMEM259 COPA TNNT1 RNF220 CCDC167 SPRING1 HSP90B1 SLC17A4 BCL11B SYCE2 PKN1 ZBED6 JPH4 EHD1 DNAJB5 EPSTI1 SMG5 RNPS1 RAB3A TCAIM KMT5C IQCB1 ARID1A SMPDL3B GRB10 PRMT1 NCAPH2 ZBTB14 DPP10 UBXN1 RGS11 LIG1 ASIC1 HILPDA OSGIN1 CTF1 ARMH1 KIAA0040 PFAS ZNF329 BAIAP2L2 PROC PCNT SETD7 MBOAT2 LMNB2 RAB25 ITGAM RORC MBD3 CHST12 COL4A1 PRRC2C COTL1 TRAF7 SPATA31G1 KDM2B ZBTB3 IPO9 FCHSD2 JARID2 OTUD3 ALKBH6 FBRSL1 SCCPDH KANSL1L MDGA1 LSG1 EAF2 TOLLIP CFLAR GCDH PCDHB11 THEM5 CCT3 WIPF3 IFITM2 MTOR CYP27B1 CTNNA2 CCDC85C ARPC4 CCNJL HRAS FGF22 ARHGEF17 SART1 C4A CDCA5 METTL16 ATP6V1C1 TMEM150B FAM162A PSMB4 TCF19 AKR7A3 KLHDC4 C2 VPS33B KCTD5 GNAI2 DTX3 GRWD1 POLR2A DOCK7 POLR2L ABR F2RL1 TTC19 PTOV1 CPSF6 PTDSS2 MSANTD2 HSD17B8 PRR5 RPL3L GGCX TESC SLC36A3 CHIT1 INSL3 SF3B5 ABL2 NADK ANKZF1 REM2 LINGO4 ATXN7 CHEK2 SUGP1 ZNF660 CAMTA2 ANO9 NR2C2AP CLUH ITGA7 H2AC6 SLC22A17 TUBGCP6 RPL41 IL23A CYP2W1 BRSK1 RHNO1 CASP3 HTR2A EML3 LTB C1QB SLC1A5 GARIN1A CLEC2D ZC3H11A ATAD3B RPA2 PCDHGA3 TAF8 RAPGEF4 MMP25 TNXB SNX27 ZNF740 CWC22 TRIM72 TAP1 ACOT11 HCFC2 KIAA0513 BICD1 MRPL9 CFD EID2B JUNB CGAS CDHR4 IFT81 NRIP2 TAS2R60 WRAP53 RDH10 CSF3R RPLP2 IWS1 ATP6V1G2 NABP2 EHMT2 PLVAP HMOX2 OGG1 PSME1 NOMO3 ABCF1 YBEY IQGAP1 ABTB1 GPD1 BCL2L2 DICER1 SKIC2 PPT2 LRFN3 STARD10 MYH11 NLRP3 PKP2 AP2A1 TLR2 SLC36A2 CLEC17A ZNF837 MEFV MAP4K2 CAPN1 ATP2B4 DAG1 ZNF584 MRPS14 IRAG1 ZNF551 TMEM44 FAM89B CNTROB TFB2M TAF7 VSIG2 DHCR24 VAMP8 PIP5K1A NOP9 EMC9 DCP1B NOC4L CPT1C NFKBIL1 RPS2 ATF3 SYMPK GPR52 SETD2 MED25 ACYP1 SERPING1 IRF5 ATCAY EIF4G2 GLMP PRICKLE2 ANKRD46 ARSA LPGAT1 EMC3 ZNF780A ZMYND12 NENF RPS6KA1 TMX2 BSCL2 TNFRSF12A PPIL3 CABP5 SENP1 PITPNA PLOD1 RNASEH2C RAPGEF3 RAD17 RNF214 KRT2 RACK1 TWSG1 PSENEN NOL10 TYROBP ZFP36L2 PRMT5 ZFR2 CLEC2A ACP1 NR1D2 ZFP36 SEPTIN1 CLDN7 LYVE1 FEZ1 CLEC9A HLA-DRA YTHDF2 GNB1 PCDHGC3 ZNF747 XRN2 KCTD11 ACIN1 CGN CEP70 DYRK1B SMPDL3A ADGRE3 PLAC8 ESYT1 PRPF19 PGPEP1 FOSB PCDHGB7 APOM MED16 HAMP LCMT1 NCOR2 CASP10 ITGAL RALGAPA2 CALR RBM47 TAMALIN CTNND1 RNF145 RIPK3 ATG101 DHRS2 FBXL14 TMEM102 HOPX SLX4 TAF9 SAMD4B MSH5 POLR2D RBBP6 TBC1D24 TNK1 GCAT WASF2 WDTC1 CLYBL RNF167 JAGN1 ASH1L PRSS41 TSFM SLC43A2 YY1AP1 ZPR1 TRAPPC3 NOVA2 ASCC2 ZNF416 ZFAND3 PRR13 MARCHF7 BCKDK KREMEN1 ABCA3 RPS27L TGOLN2 CERS3 TTLL3 KRT18 POLR1G NYNRIN BLM PDRG1 CD2BP2 BRI3BP VPS37C MRM2 RPS27 GOLGA7 GATD1 CAMKK1 ZNF205 ZBTB9 MUS81 ABHD16A ZDHHC18 TGFB1I1 FAXDC2 PLCL1 HLA-A TRIM39 SPNS3 DDX39A VSTM4 TMEM161A COPS5 NCOR1 ZNF559-ZNF177 CHID1 TMEM109 CDIP1 TTC28 COMMD8 BCDIN3D TLE5 ANKRD12 DNASE1 RGPD3 TDRKH TRIM28 ITGB7 PRRT2 SLC2A4 NAP1L4 ZNF221 FKRP MOG G3BP1 SLU7 RUSF1 TSPAN31 TEKT2 RRM2 SIGIRR MRPL20 KLHL20 MTA3 COPZ1 TMEM256 ARRDC2 ETNK2 CFAP65 RGS9BP TMEM143 AASDH CRELD1 FBXW9 MUC16 CCNF HDAC10 PIM3 ZNF433 KRT73 CEMP1 CDC42EP2 PPL GTSF1 CD86 OS9 CCDC157 ZNF124 TAF6L ADORA2B TARBP2 PIGV ANKFY1 P3H1 MICB ARRB2 APOF ASGR2 RFX5 MRPL21 ZNF30 CHFR TIMELESS SMIM24 POGZ WDR83OS CDC42BPG KLRD1 ASGR1 SARNP MEAK7 PCSK7 TAS1R3 ATG9B ALKAL2 PTTG1 TESMIN RBP7 ITGA5 MAPK11 XKR8 LY6G5C TMEM150A CYB561D1 TREM2 CLEC12B MGRN1 SLC15A3 ZNF597 CHD8 SLC39A2 HOXA5 HNRNPC C6orf136 TIAM2 HOXA6 SLC17A1 SALL2 AHCTF1 BTG2 ANKS3 GLMN MYO7B ACVR1B LACTB STX11 C6orf47 FOXP4 GPATCH4 JUN EIF2B2 CBX5 POR SCN8A DARS2 ZNF580 KCNG3 IRF4 CLP1 NME4 DDR1 LIF TGFBR3 CDK11B SLC17A3 TNPO3 PSMD13 RCCD1 IRF6 RAB20 AGO1 NLRC3 SPA17 PFKM COX19 CD84 LIN28A HDAC7 RELT EYA3 PGLS PDK1 CDK11A RAB5A PTBP1 SNAPIN ZMYM4 RXRB RNF215 RFC3 SLC4A2 SLC35E2B FANCD2OS TEAD3 CREBBP TBC1D10B UPK3B CD69 SAAL1 RNFT2 USP19 ANKRD65 BIN1 CFAP119 HEBP2 TRIM59 PCDHGA10 MINK1 SF1 MLST8 GPR180 PGAM5 MRPS34 CCDC88B RAB32 CHST11 CCDC15 SHISA7 EME2 PRX KIF15 THRAP3 KIF1C XBP1 F2R CCDC136 BAG4 METAP1D STARD13 USP8 AP4E1 PGP VPS33A UBE2L6 FITM1 RPL18A CDK5 MPIG6B PTPRN LAX1 CHAMP1 APOBEC2 GON4L DUSP18 ISYNA1 DPF2 BRD2 CARS1 CTAGE8 LEMD2 NOTCH2 CD151 VPS13D EBF1 FFAR3 ZNF101 JDP2 KCNJ5 PRSS33 LTA SSC4D NOL12 SYNM TYMP P2RY2 FXYD3 TSSK4 IQCE KLHDC8B USHBP1 CCR2 GIMAP6 DHPS FRMD8 SLC25A44 SPNS2 FARSA PDE1B CLMN TMED10 RGS12 CYP27C1 PUSL1 SLC48A1 MRPS18B RHBDD3 CRK JAK3 STX12 NCR3LG1 IQCN BET1L ADM2 P4HTM DVL2 BTBD3 ZNF646 GMPR2 ATG9A ZZEF1 PPP1R10 EWSR1 ZNHIT2 FBXO17 C3orf62 CST7 NKIRAS1 HYAL3 ANKEF1 FOXM1 LGI4 PREX2 ESAM CLEC2B RBM5 MST1 MARCHF9 EMC10 NFE2 TRIM7 ZG16B NLRP6 HCFC1R1 TMEM223 FBXO21 TMT1B GLS2 ULK1 EP400 PDPK1 PKMYT1 IREB2 COX14 DNM1L IZUMO2 CNST TRAIP GGT6 GLYR1 VDR CPT1A TAF11 FLOT1 CARD6 EEF1A1 COLGALT1 UBE2G1

Column: 41398_2025_3561_MOESM9_ESM.xls-Table_S8-Unnamed_5
Genes (1710): MRPS14 ZBED4 LONRF1 ADCY4 SLC49A4 RNF220 AZIN1 SAT2 NLRC3 HNRNPR CCNK CABP5 SPRING1 CRELD1 IPO9 MRPL48 CHRNA10 TSSK4 CLMN PLAC8 SPRYD4 PRR3 PCDHGB6 AMT THEMIS2 LTB RNF31 PRKAR1B MTMR10 SLC43A2 AGTRAP RDH10 BIN1 KPNA1 PCNX2 HOXA10 HAUS5 FAM89B CEACAM6 SAPCD1 SLC5A2 ITGAD VHLL HOPX TRIM31 AP4E1 TNPO3 YJEFN3 USP39 IP6K1 RDH5 GLYR1 NT5DC3 RPS8 TUFT1 KLHL20 SIRT3 SLC25A42 FMNL3 ZNF844 ARHGDIG MYL6 ORAI3 PYM1 CTC1 PA2G4 ZNF696 TINF2 RPLP2 WDR86 ZBTB14 MYEOV SLC35E4 DOCK7 PKN1 MSTO1 MICB TMEM115 IQCN EYA3 ACAP3 HSF2 NME4 BCL7C NEK2 RTL6 CTSW KLF1 TMX2 CDCA5 SEC14L3 ATP6V1E1 TAS2R60 RELL2 CCNJL CELF5 ACOT11 SPPL2A ANKRD65 ATP6V1C1 SIPA1L2 AHNAK TSFM POR SKIC2 FAN1 SCNN1D SETD1B ZBTB9 MSH5 PUSL1 PUS1 TCL1A TTC19 ITGA6 MRPL34 DCUN1D5 PWWP2A DAG1 ZNF780A DUSP18 GOLGA3 USP4 DHPS DVL2 APOF NAXE SLC23A3 HSD17B8 RAB5B SLC25A45 CEP192 RNH1 ZNF668 GGT6 TULP3 SF3B5 CDIP1 WIPF1 ARID1A CNPY2 CHD8 TIGD7 GABPB1 ARRB2 CRK CD5 IL23A IDH3A EIF3B RAP1GAP2 RHOA CNN2 UNC5CL ZBTB35 SCARB1 TMEM161A BRSK1 NLRP3 FEN1 CPOX ZNF837 CATSPER1 COX7A2L ANKRD12 CBLN3 ZSCAN32 SUPT5H FBRSL1 GHRL TESMIN METTL13 POLR1G CPT1B SLC25A44 PTTG1 BEST1 TPGS1 ZNF317 CEACAM5 ZBED6 PRR14 POLD1 RNPS1 MAN2B1 AVIL MAP1LC3B2 OPA3 FAM162A VPS13D NFYB TREM1 SUGP1 FUS TRAPPC1 CIRBP PRSS36 TM7SF2 RAB3A STX4 SCGB2B2 ZZEF1 SLC15A2 VPS51 ESYT3 TCF19 ATAD3B IFNL1 CPT1A PSMD13 GLRX FAXDC2 DPH2 EIF4B CFLAR ZNF433 SDR39U1 PSMB4 KAT2B CCR5 IZUMO2 MYO7B PAQR6 BAIAP2L2 PZP TMEM259 ZMYM4 PFKM CSTA ZNF669 CD6 ZNF660 CCNB1 RNF141 P2RX1 TRIM7 NOC4L SBF2 CHRNA9 C19orf18 PRPF19 ABCB5 HDDC3 FRMD8 CTTNBP2 RAB25 SPATA9 TMEM256 MEX3A PPP1R8 ASRGL1 HCFC2 C2 EBF1 RNF214 TAF7 ESYT1 NR1H2 BAG4 TMEM150A ACAP2 TGFB1I1 RASSF7 NCR3LG1 UXS1 ZG16B TRIM26 MAP10 IL17RC RCCD1 HSPBAP1 ZNF35 ADORA2B XBP1 UBIAD1 IWS1 POLRMT USP24 KCNC3 ANKRD46 SLC3A2 HYCC2 NMNAT1 FCHO1 METTL16 SLC29A1 MARS2 TYROBP SETD2 SLAMF7 PAFAH1B2 FARSA OGG1 CAMTA2 SLC43A1 RPA2 COX6B2 PSMB8 TEAD3 ZNF195 IL32 SKIC8 MYPOP ABR HOXA5 PAN2 BRI3BP IMPDH2 TUBB DYRK1B CLEC12B ABCB6 SLC4A2 CHST11 WDTC1 MRPL22 B3GALT4 ERG28 PCDHGA3 BCL7B TMEM267 SMPDL3A CSPP1 ARPC4 AKAP10 ARMH1 IREB2 SSRP1 UPF3A TIMELESS UBLCP1 ZNF584 P2RY2 UBE2L6 FXYD5 DNAJB5 CTF1 OR2C1 SLC17A3 CLYBL MBD6 KHNYN FBXO5 VKORC1 RNF8 ANXA2R DMRTC2 PKP2 VSTM4 TUT1 PPP1R18 BANP ZNF594 NEDD8 TMEM143 ATOX1 SPATA31G1 RHNO1 GNAI2 STX12 STARD10 TTC28 ETS1 MAST3 CDC7 GMPR2 PLD3 ASGR2 JARID2 ATG101 B3GALT6 RPL41 DUSP22 WDR18 SCARF1 PERP MOG FIBP PSMA5 MST1 ZNF496 POLR2G SDHAF2 TOR3A BTBD3 METTL2B RORC ZNF211 CLSTN1 GNB1 C1QB ALPK3 HEMK1 PIK3CB KAT8 PCNX3 WASF2 EID2B CDC5L PTBP1 SARNP SRCAP XRN2 DYNC2H1 ZNF629 USP8 TTLL10 EML3 POLR2F BSCL2 DDX39A RNF123 ZCCHC14 NR2C2AP ZNF671 GADD45GIP1 ADGRE5 ANKRD45 NCKAP5L MATK YEATS4 ZBTB3 TAF6L IRF4 GON4L RPL7 CERS5 CCDC85C RUSF1 ZNF747 PRMT1 DEPDC4 KLRD1 EHD1 EPS8L2 LPGAT1 RACGAP1 GNLY GIMAP6 DNM3 BRD2 TNFRSF1B GLB1L2 A2ML1 NKIRAS1 RPUSD3 MMP25 CLEC1A TMED10 NBEAL2 HNRNPUL2 TFB2M DDX43 SRRM2 UBN1 ARL9 JDP2 AASDH BCL2L2 TCAIM TMPRSS9 HSDL1 TALDO1 MEN1 MEFV MRPL20 MARF1 MXRA8 GABARAP TBC1D10B WDR33 SCCPDH HAGHL RAB20 RPS6KA1 NICN1 RGS12 RNASEH2A TNK1 TNXB EP400 SCAF8 GLMP TAF11 EPSTI1 SMC4 FOS TIAM2 FLOT1 ASCC2 BLOC1S1 ZFP36 DCT KMT5C CSAD ACSL1 PPP1R10 FFAR3 ABCF1 SH3YL1 TREML4 PDK1 SLC5A11 PACC1 IRAG1 NADK IFITM2 UBA7 ECI1 SPINK2 FLYWCH2 EFNA2 ARL2 GRB10 RXRB SMARCD1 LIMK1 PPP1R2 ZNF267 LCMT1 CCRL2 KBTBD12 NRIP2 OS9 COL4A1 CUTA TBC1D24 CHD3 TIGD3 CLEC2B ZFP36L2 NOL10 HDAC10 LGI4 CCT3 GCDH JAGN1 WDR83OS MIOX S100A5 ABCC6 CGAS EAF2 SELENOH JAK3 ACVR1B ZNF490 SYMPK NELFA SIK3 AKR7A3 NFKBIL1 DNM1L DYNC2I1 ZNF232 ATP23 RNF222 PKIB TSPAN4 CDC42EP2 FGD4 NGDN VPS52 FTH1 PCDHGA5 AP3D1 RNF215 KCNH3 GPR52 S100A2 NFYA PYCARD HSCB F2RL1 YARS2 STX11 KLRC1 ZFAND3 MRPL52 CFAP251 RAB2B ITGA7 HDAC7 TLE5 ADIPOR2 SLC1A5 MICOS10 SP1 KAT5 ATP6V1G2 HSP90B1 IFT81 VEGFA VPS29 ZMYND12 ZIC2 KAT6A CHAMP1 TMEM9 DDX51 INKA1 TRIR LYVE1 NYNRIN TAF8 ATP1A3 KRT74 RAB3IP KRT80 KCNH2 PPT2 GALT FKRP DNASE1 PIWIL2 DPP10 HPN CLDN19 AKT1S1 PIP5K1A CST7 ZNF174 PLA2G2D ATF3 MUC21 POU5F1 THEM5 ZNF580 MBIP GRM4 CFD CNST MED13L MDC1 MDGA1 STAC3 ZPR1 ITGAX ARSA UTP25 KIAA2013 BRK1 SYCE2 GPR150 MICA IL17RE ZNF329 DCTN2 ZNF597 MRPS18B MTMR14 ZNF121 PRSS53 NAPSA ABL2 KIF15 DDIT3 PCDHGA6 FKBP4 CENPH LINGO4 PRX SUN1 CDHR4 C2orf68 GNL1 SSR2 STX10 PCDHGB3 ARHGAP45 TWSG1 HRAS PIM3 MYH11 ZNF181 REPS1 PCDHGB2 ATCAY GRAMD1A ITGB7 SMPDL3B SOAT1 JUNB FGR RAD17 PLCH2 ZNF791 LIF PANX2 DNAJB1 WHR1 GET3 SNX27 MCM2 ZNHIT2 HAUS3 FBXO21 RPL3L RNF40 BATF2 ZNF302 PARP15 FAM168A RPS6KA4 SERPING1 MADCAM1 ANKZF1 SLAMF6 SLC2A4 DCTPP1 POLE GDF11 ARID3A CD81 VPS72 YWHAG PDS5A POLR2A RER1 CARD6 LAX1 ATP10D SIGIRR TMEM18 ZNF333 CEP70 CRB3 ARRDC2 GDPD3 TMEM109 NABP2 EME2 PLAAT2 PRRT2 PRPF8 PFAS ASH1L SLC17A1 RBBP6 LRFN3 SAAL1 VARS1 KLK10 RAB42 CASP10 ELANE ZBTB22 TRIOBP ZNF286A STX5 METTL3 KRT72 MSRB1 ZNRF3 GZMB SLC7A9 PCDHGC3 TBC1D17 IRF6 DNAJA3 SDHAF1 KCNG3 COPZ1 SLC25A35 ACVRL1 MDH2 MRPL21 JPH4 IFT38 TMEM79 MRM2 PIDD1 ZNF101 TNFRSF12A TMEM44 ZFP14 TXNRD1 AZU1 NOTCH2 PSME2 FLVCR2 RFX5 PTDSS2 RHOBTB3 R3HDM2 FITM1 RNFT2 RCC1 FANCD2OS ZFR2 BICD1 MRPL49 CCNF CEACAM8 TNPO2 HLA-DOA DCP1B RETREG2 TSPAN31 ADGRE2 MED19 KANSL1L FRS2 PKMYT1 DPY19L3 ZNF697 SCAMP4 PPP2R5A PRRC2C GIMAP1 KCTD11 THAP8 BAZ2B CCDC157 THRAP3 CTNNA2 PCDHGA4 SPA17 WDR5B NDRG2 MAPKAPK3 JUN SHANK2 RABGAP1L BID RGL2 BCL11B MAP4K2 MRPS18C PLVAP LIG1 MPIG6B CSNK1G2 NFE2 ABCA7 RAB1B CD244 ST3GAL6 TRIM59 ZNF274 PCDHGA11 SERPINF1 CREB3L4 SLC39A2 P4HTM RIPK3 TSLIG3A BTN2A2 TIMM10 SLAIN2 PLA2G6 ZKSCAN2 EEF2KMT AKT2 CLEC12A TMEM120A ARAP1 CD68 BCL7A KIAA0513 TRIM39 NTHL1 DICER1 INCA1 PGLS CDH24 GZMH SLX4 KLHDC8B PLEKHG2 CCDC125 S100A4 LAMTOR2 PCDHGA12 KLF16 DBR1 FOXL2NB SNAPIN TMEM102 ZNF792 ADAP1 ERVK3-1 ZNF10 SLC17A4 PIGV METTL1 IER2 RNF41 SMG5 CYP2W1 TDRKH H2AC6 STAT2 RPS27 MGRN1 SLC48A1 YTHDF2 FGF11 HTR2A RHBDD3 TAMALIN COQ10A GPD1 EIF4EBP1 WDR83 PRR5 CCDC88B GABARAPL1 PCSK7 UNC45A SMYD4 COX19 BCKDK PDCD1 NRL SFRP1 ABCF2 HMOX2 DNAJC15 PSMD9 SEMA4A CIMAP2 GGCX CLEC17A TREML2 C6orf136 MBOAT2 TMT1B PAFAH1B1 DHX16 RBM47 NAP1L4 ZNF551 TTLL3 FXYD3 POGZ SLC25A22 EIF4G2 NOMO3 CCNL2 NUDT19 ABHD16A ZFP3 RAPGEF4 TRPM7 KDF1 TRPV2 PAM16 ATG16L2 GATD1 LSG1 B3GAT1 RNF126 PARP14 CREBBP DPF2 ZBTB4 PSENEN STARD13 TRAP1 FXYD7 CFAP74 ZNF623 RPL18A APOM SYNM SLC36A1 CDK4 RAB13 TM9SF1 UBE4B INTS5 OARD1 ATG2A LSM2 XKR8 RAPGEF3 TATDN2 BCDIN3D TOLLIP TUBGCP6 HLA-E CD2BP2 ZNF628 DNAH2 VAMP8 THOC6 PLEKHB1 MRPL9 TCF3 ANKEF1 PGP GIMAP7 CYP27B1 ZC3H11A ANKFY1 SAMD1 SLC25A2 SLC36A3 KIF1B PARP9 TREM2 SIVA1 ABCA3 CALR MAPK12 CHID1 BIRC3 SALL2 PER1 METAP1D FBRS TMEM88 PITPNM3 VPS33B LRCH1 DHCR24 EMC3 G3BP1 CSF3R CD22 TMEM176B KGD4 SAC3D1 LIN28A AHCTF1 NLRP6 FBXO31 DAXX PCDHGB4 CLEC1B ZNF268 FBXW9 BANF1 UBE2S ZNF683 SHISA7 PRSS41 PSMD6 IFI30 BLM CSNK1E SLC27A3 NME9 IFT43 SAMD4B RGS9BP RGS11 EXOSC7 SLC25A23 MUC16 PCDHGA7 SART1 PRSS21 TACC3 IRF2 MLST8 GSK3A CIMAP1B RPS16 LAMB2 TIMM50 RFC3 TMEM86B AKR7L LIN54 KRABD5 KRT73 GANAB ITGAM MARCHF9 C16orf89 UQCC6 ZNF205 HOXA3 YBEY ITGAL TMEM150B SRP72 ARHGEF2 TRAIP IRAK2 CLIP1 CCDC167 MAN2A2 TMEM179B MRPS22 GPR180 TGDS CNTROB RDH13 TMEM106C NCAPD3 ZBED8 MPL RALGAPA2 PPP1R11 ABTB1 PCDHGB7 CYB5D1 IFI6 ZNF114 COTL1 IL12RB1 ACYP1 MEAK7 APOD LANCL2 DMC1 TREML1 STXBP6 USP19 SKAP2 LTBP1 CD69 BTN1A1 DEAF1 DIAPH1 ECRG4 CNOT12 CD2 GPATCH4 IGF1R CCDC136 M6PR RASGRP2 NAA60 HOXA6 CLDN7 LACTB CLDN9 PDRG1 DISP3 SMIM24 INSL3 COPA FBXO6 NOVA2 FLYWCH1 CPSF6 MRPS34 ZNF852 OTUD3 PAICS FOXM1 SETD1A CEMP1 PCDHB11 PICALM CCT2 ELP5 DHDH RGPD3 DAP3 FCHSD2 ZNF646 MFN2 TRMT1 C1orf159 RNF212B NLGN2 TGOLN2 TP53 ATG9A YY1AP1 CARS1 ZDHHC3 SARS2 SPNS3 SEPTIN1 MPDU1 CXCL16 ADGRE3 RBM23 VDR KLC2 HAUS4 SPNS2 PAQR4 SPACA6 NCAPH2 PWWP3A COX14 C3orf62 XXYLT1 SLC39A7 ATP6V0C CYB561D1 NHSL1 DTX3 POLA2 PSMB9 WDR6 MRAS MLC1 HSP90AB1 PCDHGA9 EHMT2 CPSF7 USHBP1 AIF1 CYP27C1 NR1D2 PRR23C ASIC1 PRIMPOL SCN8A ASAP3 DENND6A ADM2 ELOB SCYL1 TAP1 MIX23 DHRS2 MINK1 PRSS22 TAPBP ESAM ZDHHC7 FOSB RHOH UPK3B TAF12 E4F1 CEP20 CLEC7A MTOR KDM2B FBXO17 ANKLE1 PPL NUDT1 GFER ASGR1 RASA3 PROC DDR1 CTDNEP1 PCDHGA8 ZNF84 CAPN1 DVL1 CLUH CELSR2 PLOD1 KLRK1 MSANTD2 SYTL1 KLRC4 GATAD2A SFSWAP TTC9C SNRPE UQCC3 EWSR1 EEF1A1 ZNF140 BET1L CS DTX2 ESYT2 ROM1 AMDHD2 ASB8 HYKK KCNQ1 ZNF75A PREX2 CRYGN VSIG2 FOXP4 CDC16 LRP10 CHFR IQCB1 RRM2 ACP1 ZDHHC21 POLR1H ZNF843 PKD1 GARIN1A SLC36A2 QRICH1 ZNF263 DNASE1L2 TNNT1 CASP3 TMEM147 KRT18 OXER1 DZIP1L MAB21L3 R3HDM4 PLAGL1 TTC24 LBHD1 KIFC1 CHEK2 INTS7 HILPDA ZNF687 SOAT2 NFIB SENP1 HAAO PIP4K2C SSC4D ZDHHC18 MUS81 HNRNPA1 GOLGA7 EMC9 MTA3 PICK1 IRF2BP1 CRISPLD2 KIR2DL4 MOV10L1 PDPK1 ARHGAP9 CA12 KLHDC4 PSME1 CLP1 VHL SUOX RNASET2 OPRM1 GINS4 CACYBP NMRAL1 KIAA1143 CD86 TMEM223 IQCE CLEC2A SHMT2 DAZAP1 FBXL14 UNC13A TLR2 C3orf49 GLS2 C4A LY6G5C ZNF599 ST3GAL5 TNFRSF10B ZNF146 S100A11 AGO1 PFDN6 GPN2 WDR74 CHRNB1 RIT1 P3H1 FAM76A MSRA PIGL KRT2 ARFGEF1 MGAT1 GUCY2D ATP2B4 GIPC3 PRPF40B SEPTIN14 ANKS3 ATF5 CDK2 CHPF AHSP NXF1 CFAP119 ADAMTS3 RAB32 HGF IQGAP1 PTPRN PEX10 CD63 ZNF30 SLC22A17 KIF1C TEX46 ZFPL1 KIAA0040 A2M TYMP CCR2 BTG2 PRICKLE2 MTHFSD MAP3K2 PDE1B GIMAP5 ABCB8 TMEM42 PNKP LFNG FEZ1 SF1 PRC1 CIBAR2 PRR13 CRELD2 P2RY6 ITGA5 ATXN7 TARBP2 CHST12 MAN2A1 ZNF891 RAB8B WIPF3 EIF5A STRN4 RELT GPR15 ARHGEF5 CDK11B PODXL2 PHKG2 LRRC56 TRNAU1AP SLC67A1 HNRNPC XKR7 ZBED5 C16orf96 TRIM72 INHBE ZNF221 CYTH2 KHDC1 RBM5 MIB2 ULK1 EMC10 CBX5 TAF1B VPS37C SLU7 TRAPPC3 SKI PHKB OTUD7A USP10 RETSAT PNPLA2 ALKBH6 KREMEN1 PCNT ANKS1A RNF145 SYVN1 ETNK2 CDC42BPG SLC17A5 PPP1R12C CERS3 ZNF200 MIDN IFT80 NDUFAF3 EID2 MED16 OSGIN1 CLEC2D LTA CHMP2B IER3 ZDHHC5 DXO MAPK11 PRSS27 GTSF1 RACK1 NCAPG2 PTOV1 IKZF1 PPP6R1 ANO9 SFN CPT1C FBXO2 APEH F2R HLA-DRA ZNF775 ATG4C RPGRIP1 ZNF507 GRWD1 ZXDC PRR23A SFT2D1 ERCC3 NCBP3 ANO8 PGAM5 ZSCAN2 MROH7 NOP9 CTDSP2 MICALL1 CLEC9A NDE1 RNF167 CTNND1 PGPEP1 IL17RD ALKAL2 HOXA1 B3GAT3 CLCN6 TRAF7 LIMS2 KCNJ5 EIF2S3B ZNF219 TGFBR3 PXMP2 NCOR1 ZNF559-ZNF177 MARS1 GPR84 MED25 QARS1 SV2B PPAT FAIM CD302 SLC15A3 SLC7A7 CDK5 HEBP2 CHIT1 KLRG1 MBD3 HLA-A ZNF26 APOA1 GLMN NAALADL1 ZNF502 UBXN1 TMEM176A COMMD8 SLC39A1 LTB4R MEF2D IHO1 BICDL2 AK6 NAXD LMNB2 ZNF605 PRMT5 N4BP2 CFAP65 VARS2 CSKMT KDM6B RPAP2 PAK4 RPS27L ACIN1 ZC2HC1B CCR1 ESRRA MYH14 TESC NENF ATAT1 GPATCH1 SNX32 POLR2D PCDHGA10 NUP50 FGF22 FFAR2 REM2 PRRT3 STXBP3 HYAL3 CPVL PITPNA LSR TRMT112 FBXW8 TNFRSF8 DNAJC8 ZNF565 PDCD5 MLH3 HMGN2 DTNBP1 SLC9A1 SIGLEC11 RBM6 ITFG1 ITFG2 GPANK1 REC8 PTAFR CDK11A ZNF124 GAMT KDELR1 NRM PTGER4 FNDC10 TTC4 OSBP2 SLC25A33 ATG9B CCHCR1 CGN C6orf47 CD84 ARHGEF17 SLC52A1 IFRD2 MAST1 DGKA POLR2L MTA2 IL27RA MAP1S HFE GPAT4 ARHGEF25 MARCHF7 DES PCBP2 VPS33A BRICD5 PRSS33 GRIK5 HOXA9 CCDC15 CIDEB ZNF416 UBE2G1 TIMM13 HCFC1R1 TACSTD2 SPATS2 FAM110C DARS2 PPIL3 BTBD2 SF3B2 APOBEC2 RNASEH2C CWC22 NFATC4 SFT2D3 TEKT2 IRF9 GZMM THYN1 TRIM28 NCOR2 SCN1B RPS2 RBP7 SNX8 KLRC2 BSND THEM4 DTX3L SIPA1 EIF2B2 ZNF213 ALG1 CD248 LEMD2 ISYNA1 COLGALT1 PLCL1 KLHL36 KCTD5 GCAT TAS1R3 MAP1LC3B FBXO44 LY6G6F HAMP COPS5 CAMKK1 AXDND1 SBNO2 NIF3L1 RAB5A ZNF740 MKKS GATAD2B PLD2 DNAAF5 WRAP53 CD151 SETD7 IRF5 LRRC43 AP2A1
